Source: Rummagene, which extracts columns of genes from supplementary tables. Genes are given as human symbols even where the study used another organism, and not in the table's order.

Genes (22): CCL2 CCL20 CCL7 CXCL1 CXCL10 CXCL2 CXCL3 CXCL5 HRK IL6 JUN MMP1 MMP13 MMP3 MMP9 MPO MT-CO2 MUC5AC MUC5B S100A8 S100A9 TNF
Column: jtd-13-11-6409.nxml--Protein
Caption: function increased in the LPS group but decreased in the LPS + Res group (**Table 4**)  Expression level of genes regulated by Fos and Fosbc-Junp53FasFas-LBimHRKCyclin D1Cyclin D2Cyclin D3MMP1MMP3MMP9MMP13CXCL1CXCL2CXCL3CXCL5CXCL10CCL2CCL7CCL20IL-6TNFTNFαCOX2G-CSFGM-CSFDefensin beta 4MUC5ACMUC5BS100A8S100A9Lipocalin 2MPOMHC1

Paper: PMC8662516
